Paper: PMC5346738
Source: Rummagene, which extracts columns of genes from supplementary tables. Genes are given as human symbols even where the study used another organism, and not in the table's order.

Column: oncotarget-07-79596.nxml--Gene
Caption: A total of **1**  Basic information of SNPs in this studyKIF1BMUC1C1orf110LAMC1−DIRC3CNTN4KLHL18ZBTB20ARPM1ST6GAL1
Genes (9): ACTRT3 CCDC190 CNTN4 KIF1B KLHL18 LAMC1 MUC1 ST6GAL1 ZBTB20
